Paper: PMC12275074
Gene lists read by software from the paper's tables and supplementary files (Rummagene). Names were converted to human gene symbols, whatever the organism studied; row order is not kept.

Column: main.nxml-Table_4-Code
Genes (6): BAG6 MSH5 C6orf47 GPANK1 PRB3 CLIC1
